Paper: PMC12719971
Source: Rummagene, which extracts columns of genes from supplementary tables. Genes are given as human symbols even where the study used another organism, and not in the table's order.

Column: mmc1.docx-0-TABLE_1_The_sequence_of_primers_of_genes
Genes (7): MAPK1, EGFR, RAF1, TNF, BDNF, GAPDH, JUN
